Paper: PMC10704725 (part 1 of 3)
Gene lists read by software from the paper's tables and supplementary files (Rummagene). Names were converted to human gene symbols, whatever the organism studied; row order is not kept.

Column: 12931_2023_2617_MOESM1_ESM.xlsx-ST2-Unnamed_1; 12931_2023_2617_MOESM1_ESM.xlsx-ST2-Unnamed_2
Caption: Methods (detailed information can be found in Additional file **1**)  Additional file 1: Table S1. Different experimental conditions of stimulation or treatment with IL-6, sIL-6Rα, Olamkicept and Tocilizumab. Table S2.Gene set enrichment analysis of the 4th quartile top 5% IL-6+sIL-6Rα induced genes (core enrichment genes). Table S3.Quantitative measurement of western-blot band density relatively compared to IL-6. Table S4. Teer Measurement after normalization, compared to control condition. Table S5. Area under the curve of real-time cell impedance measurements using xCELLigence system after 24 hours of stimulation. Table S6. Differentially expressed Genes by IL-6 vs. control.Table S7. Differentially expressed Genes by IL-6+sIL-6Rα vs. control. Table S8. Functional enrichments in genes significantly upregulated by IL-6/IL-6Rα in Biological Process (Gene Ontology). Table S9. IL-6/IL6-Rα Gene signature expression in response to Olamkicipt and Tocilizumab. Table S10. Description of the Study population. Table S11. GSEA results summary in current Asthma phenotype in bronchial biopsies cohort. Table S12. GSEA results summary in current Asthma phenotype in nasal brush cohort
Genes (14): CLCA2, FADS2, IFITM3, KRT14, KRT6A, LRG1, PLAT, S100A9, SERPINB1, SERPINB4, SFN, SLC7A5, TGM1, TGM2

Column: 12931_2023_2617_MOESM1_ESM.xlsx-ST6-Table_S6_differentially_expressed_Genes_by_IL-6_vs_control
Genes (1252): AARS1, ABAT, ABCA3, ABCA4, ABHD15, ABHD2, ABHD6, ABI3BP, ABLIM1, ABTB3, ACACB, ACAD10, ACADSB, ACAT2, ACBD3, ACLY, ACOT9, ACP6, ACSF2, ACSS1, ACTB, ACTG1, ACTN1, ACTR3, ADA, ADAM8, ADAMTS1, ADAMTSL4, ADCY7, ADGRA3, ADGRL3, ADH1C, ADH7, ADI1, ADORA2B, ADSS1, AEN, AFG1L, AGFG1, AGL, AGPAT4, AGT, AGTRAP, AIMP2, ALAD, ALDH1A1, ALDH3A1, ALDH3A2, ALDH5A1, ALOX15, ALPL, AMFR, AMIGO1, ANGPT1, ANK3, ANKLE2, ANKRD2, ANKRD6, ANTXR2, ANXA2, ANXA3, ANXA5, ANXA9, AOPEP, APBB3, APOBEC3C, APOL4, APOL6, APP, AQP10, AREG, ARFGAP3, ARHGAP19, ARHGAP35, ARHGDIB, ARHGEF39, ARHGEF5, ARID1B, ARL4D, ARL8A, ARNT2, ARPC1A, ARPC2, ARPC5L, ARRB1, ARRB2, ASCL2, ASIC1, ASNS, ASPH, ATAD3A, ATF4, ATF7IP2, ATP12A, ATP13A3, ATP2B4, ATP6V1B1, ATP6V1C2, ATP7B, ATXN10, ATXN7L1, AURKB, AXIN2, BAALC, BAG1, BAIAP2L1, BARX2, BBOX1, BCAR3, BCAS1, BCAT1, BCL3, BHLHE40, BIRC5, BMAL2, BMF, BMP2, BMP3, BMP7, BNC1, BNIPL, BRCA1, BUD23, BZW2, C11orf24, C14orf132, C16orf89, C17orf58, C1QBP, C1R, C1S, C1orf226, C2CD2, C2CD4A, C2CD5, C6orf141, CA11, CA8, CACNA1D, CACNB4, CALB2, CALML3, CALU, CAMK1D, CAMK2G, CAP1, CAPN9, CAPRIN2, CASP4, CAST, CAVIN1, CAVIN2, CBLC, CBR3, CBX6, CBX7, CCDC117, CCDC3, CCDC6, CCDC71L, CCDC80, CCL28, CCNA1, CCNA2, CCND1, CCNE2, CCNK, CCT8, CD300LF, CD44, CD46, CD55, CD59, CD82, CD99, CDC14B, CDC42BPA, CDC42EP1, CDC42EP2, CDC45, CDC50B, CDCA3, CDCA5, CDCP1, CDH3, CDK5RAP2, CDKN1A, CDKN2A, CDKN2C, CDT1, CEACAM1, CEBPG, CEMIP, CENPC, CENPE, CENPF, CENPN, CERK, CFI, CFL1, CHAC1, CHD6, CHEK1, CHI3L1, CHKA, CHP2, CHPF, CHPT1, CHST4, CHST9, CKAP4, CKMT1A, CLCA2, CLCA4, CLCF1, CLCN4, CLCN5, CLIC4, CLIP1, CLMP, CLN6, CMIP, CNGA3, CNN2, COL17A1, COL21A1, COL4A1, COLGALT1, COQ2, COQ8A, CPA4, CPD, CPLANE1, CPM, CRACR2B, CREBRF, CRYBG1, CRYM, CSNK1E, CSNK2A3, CSRP2, CSTB, CTDSPL, CTPS1, CTSB, CTSZ, CXCL17, CXCR2, CXXC5, CYB561A3, CYB5D2, CYBRD1, CYFIP2, CYGB, CYP26A1, CYP26B1, CYP2A13, CYP2B6, CYP2F1, CYP2W1, CYP4B1, CYP4F12, CYP4F3, CYP4X1, CYRIA, DAAM2, DAB2IP, DAGLA, DAPL1, DCAF11, DCAF8, DCTD, DDB1, DDX21, DEFB1, DEGS2, DELE1, DEPTOR, DGLUCY, DHFR, DHRS1, DHRS7, DHRS9, DIABLO, DIAPH1, DIAPH3, DIS3L, DKK1, DLGAP5, DLK2, DNASE1L1, DNASE1L3, DOC2B, DOCK4, DOCK8, DPYD, DRAP1, DSC2, DSG3, DSTYK, DTX3L, DTX4, DUOX1, DUOX2, DUSP3, EBF4, EDNRA, EFHD2, EFNB3, EHBP1, EHBP1L1, EHD1, EHD4, EHMT2, EIF2S2, EIF2S3B, EIF4EBP1, EIF4EBP2, EIF5AL1, ELAC1, ELF5, ELFN2, ELN, EML2, EML4, EMP2, ENO1, EPHB2, EPHB6, EPRS1, EPSTI1, ERBB4, ERCC3, ERG, ERMAP, ERO1A, ERRFI1, ESCO2, ESPL1, ETFDH, ETS1, ETS2, EXO1, EXOC3L1, EXPH5, EZR, F2RL1, F3, F8, FAABTP, FADS1, FADS2, FAM107A, FAM110C, FAM111A, FAM111B, FAM53B, FAM89A, FANCG, FARP2, FAT4, FAU, FAXDC2, FBLIM1, FBLN2, FBXO32, FBXO5, FDFT1, FDPS, FERMT1, FGF5, FGFBP1, FGFR2, FHL2, FIBIN, FKBP5, FLNA, FLNB, FLOT1, FLOT2, FMNL2, FMO2, FMO3, FMO4, FMO5, FNDC10, FOLR1, FOS, FOSL1, FOXM1, FOXN3, FOXO4, FOXQ1, FPGS, FRAS1, FRAT2, FSCN1, FSTL4, FXYD5, FYB1, FYB2, GABRB2, GAL3ST2, GAL3ST4, GALM, GALNT10, GALNT12, GALNT14, GALNT3, GALNT4, GARS1, GAS1, GATM, GBP2, GDPD3, GDPD5, GGA2, GGT6, GHR, GINS2, GJB1, GJB2, GJB3, GJB6, GLCCI1, GLS2, GLUL, GLYATL2, GMDS, GMNN, GNA15, GNAI2, GPC4, GPCPD1, GPR132, GPR146, GPR68, GPRASP3, GPRC5A, GPRC5B, GPX2, GRB10, GRPEL1, GRTP1, GSDMC, GSTM4, GSTZ1, GTPBP4, H3-3B, HAS3, HDAC1, HDGFL3, HELLS, HERC6, HES2, HEXB, HIF1A, HIGD2A, HINFP, HK2, HKDC1, HLF, HM13, HMG20A, HMGA2, HMGCR, HMGCS1, HNRNPF, HR, HRH1, HS3ST1, HS3ST6, HSD11B2, HSP90B1, HSPB1, HTR7, HYLS1, IARS1, ICAM4, ID1, IDH2, IDH3B, IER3, IER5L, IFFO2, IFI16, IFIT1, IFITM1, IFITM10, IFITM2, IFITM3, IFNGR1, IFRD2, IGFBP7, IL11RA, IL13RA1, IL1RAP, IL33, IL33R, IL4R, IL6R, IMPA2, INF2, ING4, ING5, INPP5K, INSC, INSR, INTS10, IP6K1, IQGAP2, IQGAP3, IRAG2, IRAK4, IRF6, IRS2, ISL1, ITGA2, ITGA3, ITGA4, ITGA5, ITGA6, ITGB1, ITGB4, ITGB6, IVD, IYD, JAG1, JOSD1, JUNB, KANK1, KANSL1, KANSL1L, KAT14, KCNE3, KCNIP3, KCNJ5, KCNMA1, KCTD10, KCTD12, KCTD15, KDELR3, KDM8, KHK, KIAA0040, KIAA1549L, KIAA1671, KIF11, KIF18A, KIF20B, KIF21B, KIF2C, KIF5B, KIT, KLF6, KLF7, KREMEN1, KRT14, KRT15, KRT17, KRT18, KRT4, KRT6A, KRT6C, KRTCAP3, LAMA3, LAMC1, LAMC2, LARS1, LBR, LCMT2, LCN2, LDLR, LDLRAP1, LFNG, LGALS7B, LGALS8, LGI3, LHX6, LIG1, LIMA1, LIMK1, LIPG, LMO4, LOXL1, LOXL2, LOXL4, LPCAT2, LRATD2, LRG1, LRIG1, LRRC14, LRRC17, LRRC26, LRRC59, LRRC8C, LRRFIP1, LTB4R, LTBP1, LUZP1, LYNX1, LYPD6B, LYZ, LZTS1, LZTS3, MAFB, MAFF, MAGI3, MALL, MAN1C1, MAOB, MAP2K3, MAP3K20, MAP3K3, MAP3K5, MAP4, MAP4K2, MAP4K4, MAP7D1, MAP7D2, MAPK11, MARS1, MBOAT1, MCCC1, MCM2, MCM3, MCM5, MCM8, MCTP1, MCUB, MDFI, MDK, MEIS1, MET, METTL17, MFAP3L, MFSD11, MFSD2A, MGAM, MICA, MICAL1, MICAL2, MICALL1, MID1IP1, MIDEAS, MIDN, MITF, MKI67, MKKS, MLLT3, MLYCD, MMD, MOGAT2, MPP2, MPP3, MPPE1, MPPED2, MPRIP, MPZL2, MRC2, MRPL35, MRPL48, MRPS15, MSMO1, MSN, MT1E, MT2A, MTFR1L, MTHFD1L, MTHFD2, MTMR10, MTSS1, MTURN, MUC15, MUC16, MXD4, MYADM, MYC, MYD88, MYLIP, MYO1B, MYO1E, MYOT, NAA40, NAAA, NAP1L4, NARS1, NASP, NCAPD2, NCAPG2, NDC80, NDRG2, NDUFA8, NDUFS6, NEDD4L, NEO1, NET1, NEURL3, NFE2, NFE2L1, NFKBIZ, NGFR, NIBAN1, NIPAL2, NIPAL3, NLN, NOLC1, NOMO1, NOP10, NOS2, NPNT, NPR3, NPTXR, NRARP, NRCAM, NRDC, NRG1, NRIP1, NRP2, NSMCE1, NT5E, NWD1, NXN, ODC1, OGFOD1, OGFOD2, OLFML2A, OPHN1, OSBPL3, OSMR, OSR2, P2RY11, P2RY2, P2RY6, PALMD, PAPPA, PARP9, PBX1, PCBP1, PCDH19, PCDH9, PCDHGA10, PCMTD2, PDCD4, PDE11A, PDE1A, PDE4DIP, PDE7B, PDIA4, PDIA5, PDK2, PDLIM7, PDP1, PDPR, PDZD2, PDZK1IP1, PEG10, PEX11A, PFDN2, PFKM, PFN1, PGAM1, PGAP3, PGM2, PHACTR2, PHLDA1, PHYHIP, PI4K2B, PIF1, PIGV, PIK3IP1, PIK3R1, PIK3R3, PIMREG, PITPNC1, PITPNM2, PITPNM3, PITRM1, PKMYT1, PLAT, PLCB4, PLCD1, PLCD4, PLCE1, PLEK2, PLEKHG2, PLEKHG3, PLEKHO1, PLIN3, PLIN5, PLLP, PLOD3, PLP2, PLPP1, PLSCR1, PLTP, PNCK, PNP, PNPLA7, PNPT1, POLB, POLE, POLR3D, POU2AF1, PPARGC1B, PPIB, PPIP5K1, PPM1G, PPM1H, PPM1L, PPP1R12B, PPP1R16B, PPP1R3B, PPP1R3E, PPP2R2C, PPP4R1, PRADC1, PRELID1, PRKCD, PRNP, PROS1, PROSER2, PRR15, PRR5L, PRSS12, PRSS3, PRTFDC1, PRXL2A, PSAPL1, PSAT1, PTAFR, PTGER2, PTGFR, PTGFRN, PTGR1, PTGR3, PTGS2, PTHLH, PTP4A1, PTPN12, PTPRH, PTPRZ1, PTTG1, PUM3, PVR, PXMP4, PXN, PYCR1, PYCR2, PYGL, QARS1, QTRT2, R3HDM4, RAB10, RAB15, RAB17, RAB22A, RAB26, RAB31, RAB37, RAB40C, RAB7A, RABGAP1, RAC1, RAD51AP1, RAI14, RALGPS1, RAP2B, RAPGEFL1, RAPH1, RARB, RASGRP1, RBM12, RBM23, RBM47, RC3H1, RCN1, RDH11, RELA, RELT, REPS2, RERG, RETREG2, RFC5, RGS17, RGS3, RHEBL1, RHOBTB1, RHOC, RIMS3, RIN2, RMDN2, RNASE1, RNASEL, RNF128, RNF149, RNF152, RNF41, RPF2, RPL18A, RPL19, RPL32, RPL35, RPS19, RPS6KA5, RPS7, RPS8, RPTN, RRAS, RRBP1, RRP12, RYR1, S100A10, S100A11, S100A16, S100A6, S100A8, S100A9, S100P, SACK1A, SACK1D, SALL2, SAP30L, SAPCD2, SARM1, SARS1, SASH1, SBNO2, SCARA3, SCARB1, SCD, SCD5, SCEL, SCNN1B, SCNN1G, SDK1, SEC14L1, SEC14L2, SEC14L5, SELENBP1, SEMA3C, SEMA4B, SEMA5A, SENP1, SEPTIN10, SEPTIN9, SERPINA1, SERPINA3, SERPINB1, SERPINB10, SERPINB4, SERPINB6, SERPINE2, SERPING1, SERPINH1, SERTAD2, SESN2, SFN, SH2B1, SH2B2, SH2D4A, SH2D5, SH3BGRL2, SH3BGRL3, SH3BP2, SH3TC1, SHB, SHC1, SHISA2, SHISA5, SHMT1, SHMT2, SIK2, SIPA1, SLAMF7, SLC13A2, SLC15A2, SLC16A1, SLC16A2, SLC16A3, SLC1A3, SLC25A12, SLC25A38, SLC2A9, SLC35F2, SLC35F6, SLC3A2, SLC40A1, SLC43A3, SLC4A11, SLC4A7, SLC50A1, SLC52A3, SLC60A1, SLC6A6, SLC7A11, SLC7A2, SLC7A5, SLC9A2, SLC9A4, SLC9A6, SLFN5, SMAD3, SMAGP, SMARCA2, SMARCD2, SMC2, SMIM1, SMO, SMPD1, SMPDL3A, SNRNP200, SNX9, SOBP, SOCS2, SOCS3, SORD, SORL1, SOWAHC, SOX15, SOX4, SOX6, SP3, SPAG5, SPATA13, SPHK1, SPOCK3, SPON2, SPOP, SPP1, SPRED1, SPRED2, SPRED3, SPSB1, SPTBN1, SPTLC3, SPTSSB, SQLE, SQOR, SRA1, SRD5A1, SRPX, SRPX2, SRSF7, SSH1, ST3GAL1, ST3GAL5, ST6GAL1, ST6GALNAC2, ST6GALNAC6, STAT3, STBD1, STC1, STC2, STEAP3, STING1, STK17A, STK38, STK40, STMN1, STMN3, STOM, STRAP, STRIP2, STX11, SULT1A2, SULT1E1, SUPT20H, SURF4, SUSD4, SVIL, SVOPL, SYBU, SYNGR1, SYNJ2, SYNPO2, SYTL2, TAGLN2, TARBP2, TARS1, TBC1D2, TBC1D2B, TCF19, TCIM, TENT5B, TENT5C, TFCP2, TFCP2L1, TFE3, TFG, TFPI2, TG, TGFA, TGFB1, TGFBR2, TGFBR3, TGM1, TGM2, THBD, THNSL1, THSD1, THUMPD1, TIAM1, TIMELESS, TIMP1, TIMP3, TINAGL1, TINCR, TLL1, TLL2, TLR1, TM4SF1, TMC6, TMCC2, TMEM116, TMEM127, TMEM14A, TMEM253, TMEM37, TMEM38A, TMEM40, TMEM63C, TMEM71, TMEM80, TMEM86A, TMPRSS11D, TMPRSS13, TMPRSS4, TMSB10, TMSB4X, TMT1A, TNC, TNFAIP1, TNFAIP2, TNFRSF10A, TNFRSF10B, TNFRSF10C, TNFRSF12A, TNFRSF1A, TNNC1, TNRC6B, TNS1, TNS3, TOP1, TP53AIP1, TP53I3, TP63, TPD52L2, TPM3, TPM4, TPRG1L, TPST2, TRAF3IP2, TRAK1, TRAK2, TRANK1, TREM1, TREM2, TRIB3, TRIM17, TRIM52, TRIM66, TRIM68, TRMT2B, TRNP1, TROAP, TRPV6, TSC22D1, TSC22D2, TSPAN3, TSPAN7, TSPOAP1, TUBA1B, TUBA1C, TUBB, TUBB2A, TUBB6, TUBE1, TXNDC16, TYMP, TYMS, UBA6, UBAP1, UBR7, UCK2, UGDH, ULBP1, ULBP2, UNC93B1, UNG, UPP1, USP46, UST, UTP11, UTP14C, VANGL2, VASP, VCL, VGLL1, VGLL4, VIPR1, VLDLR, VPS13B, VSIG10, VSIG10L, VSIR, VSTM2L, VTCN1, VWA8, VWF, WARS1, WASHC2C, WDR6, WDR72, WFDC3, WNT10A, WNT3A, WNT4, WSB2, WWOX, XPOT, XPR1, YARS1, YBX3, YWHAG, YWHAH, ZBED3, ZC2HC1C, ZCCHC14, ZDHHC23, ZDHHC9, ZKSCAN4, ZNF132, ZNF160, ZNF185, ZNF287, ZNF302, ZNF318, ZNF354C, ZNF552, ZNF562, ZNF589, ZNF598, ZNF75D, ZNF76, ZNF780B, ZNF862, ZNRF3, ZPR1, ZSWIM5, ZWINT, ZYX

Column: 12931_2023_2617_MOESM1_ESM.xlsx-ST6-Unnamed_7
Genes (1248): AARS1, ABAT, ABCA3, ABCA4, ABHD15, ABHD2, ABHD6, ABI3BP, ABLIM1, ABTB3, ACACB, ACAD10, ACADSB, ACAT2, ACBD3, ACLY, ACOT9, ACP6, ACSF2, ACSS1, ACTB, ACTG1, ACTN1, ACTR3, ADA, ADAM8, ADAMTS1, ADAMTSL4, ADCY7, ADGRA3, ADGRL3, ADH1C, ADH7, ADI1, ADORA2B, ADSS1, AEN, AFG1L, AGFG1, AGL, AGPAT4, AGT, AGTRAP, AIMP2, ALAD, ALDH1A1, ALDH3A1, ALDH3A2, ALDH5A1, ALOX15, ALPL, AMFR, AMIGO1, ANGPT1, ANK3, ANKLE2, ANKRD2, ANKRD6, ANTXR2, ANXA2, ANXA3, ANXA5, ANXA9, AOPEP, APBB3, APOBEC3C, APOL4, APOL6, APP, AQP10, AREG, ARFGAP3, ARHGAP19, ARHGAP23, ARHGAP35, ARHGDIB, ARHGEF39, ARHGEF5, ARID1B, ARL4D, ARL8A, ARNT2, ARPC1A, ARPC2, ARPC5L, ARRB1, ARRB2, ASCL2, ASIC1, ASNS, ASPH, ATAD3A, ATF4, ATF7IP2, ATP12A, ATP13A3, ATP2B4, ATP6V1B1, ATP6V1C2, ATP7B, ATXN10, ATXN7L1, AURKB, AXIN2, BAALC, BAG1, BAIAP2L1, BARX2, BBOX1, BCAR3, BCAS1, BCAT1, BCL3, BHLHE40, BIRC5, BMAL2, BMF, BMP2, BMP3, BMP7, BNC1, BNIPL, BRCA1, BUD23, BZW2, C11orf24, C14orf132, C16orf89, C17orf58, C1QBP, C1R, C1S, C1orf226, C2CD2, C2CD4A, C2CD5, C6orf141, CA11, CA8, CACNA1D, CACNB4, CALB2, CALML3, CALU, CAMK1D, CAMK2G, CAP1, CAPN9, CAPRIN2, CASP4, CAST, CAVIN1, CAVIN2, CBLC, CBR3, CBX6, CBX7, CCDC117, CCDC3, CCDC6, CCDC71L, CCDC80, CCL28, CCNA1, CCNA2, CCND1, CCNE2, CCNK, CCT8, CD300LF, CD44, CD46, CD55, CD59, CD82, CD99, CDC14B, CDC42BPA, CDC42EP1, CDC42EP2, CDC45, CDC50B, CDCA3, CDCA5, CDCP1, CDH3, CDK5RAP2, CDKN1A, CDKN2A, CDKN2C, CDT1, CEACAM1, CEBPG, CEMIP, CENPC, CENPE, CENPF, CENPN, CERK, CFI, CFL1, CHAC1, CHD6, CHEK1, CHI3L1, CHKA, CHP2, CHPF, CHPT1, CHST4, CHST9, CKAP4, CKMT1A, CLCA2, CLCA4, CLCF1, CLCN4, CLCN5, CLIC4, CLIP1, CLMP, CLN6, CMIP, CNGA3, CNN2, COL17A1, COL21A1, COL4A1, COLGALT1, COQ2, COQ8A, CPA4, CPD, CPLANE1, CPM, CRACR2B, CREBRF, CRYM, CSNK1E, CSNK2A3, CSRP2, CSTB, CTDSPL, CTPS1, CTSB, CTSZ, CXCL17, CXCR2, CXXC5, CYB561A3, CYB5D2, CYBRD1, CYFIP2, CYGB, CYP26A1, CYP26B1, CYP2A13, CYP2B6, CYP2F1, CYP2W1, CYP4B1, CYP4F12, CYP4F3, CYP4X1, CYRIA, DAAM2, DAB2IP, DAGLA, DAPL1, DCAF11, DCAF8, DCTD, DDB1, DDX21, DEFB1, DEGS2, DELE1, DEPTOR, DGLUCY, DHFR, DHRS1, DHRS7, DHRS9, DIABLO, DIAPH1, DIAPH3, DIS3L, DKK1, DLGAP5, DLK2, DNASE1L1, DNASE1L3, DOC2B, DOCK4, DOCK8, DPYD, DRAP1, DSC2, DSG3, DSTYK, DTX3L, DTX4, DUOX1, DUOX2, DUSP3, EBF4, EDNRA, EFHD2, EFNB3, EHBP1, EHBP1L1, EHD1, EHD4, EHMT2, EIF2S2, EIF2S3B, EIF4EBP1, EIF4EBP2, EIF5AL1, ELAC1, ELF5, ELFN2, ELN, EML2, EML4, EMP2, ENO1, EPHB2, EPHB6, EPRS1, EPSTI1, ERBB4, ERCC3, ERG, ERMAP, ERO1A, ERRFI1, ESCO2, ESPL1, ETFDH, ETS1, ETS2, EXO1, EXOC3L1, EXPH5, EZR, F2RL1, F3, F8, FAABTP, FADS1, FADS2, FAM107A, FAM110C, FAM111A, FAM111B, FAM47E-STBD1, FAM53B, FAM89A, FANCG, FARP2, FAT4, FAU, FAXDC2, FBLIM1, FBLN2, FBXO32, FBXO5, FDFT1, FDPS, FERMT1, FGF5, FGFBP1, FGFR2, FHL2, FIBIN, FKBP5, FLNA, FLNB, FLOT1, FLOT2, FMNL2, FMO2, FMO3, FMO4, FMO5, FNDC10, FOLR1, FOS, FOSL1, FOXM1, FOXN3, FOXO4, FOXQ1, FPGS, FRAS1, FRAT2, FSCN1, FSTL4, FXYD5, FYB1, FYB2, GABRB2, GAL3ST2, GAL3ST4, GALM, GALNT10, GALNT12, GALNT14, GALNT3, GALNT4, GAS1, GATM, GBP2, GDPD3, GDPD5, GGA2, GGT6, GHR, GINS2, GJB1, GJB2, GJB3, GJB6, GLCCI1, GLS2, GLUL, GLYATL2, GMDS, GMNN, GNA15, GNAI2, GPC4, GPCPD1, GPR132, GPR146, GPR68, GPRASP3, GPRC5A, GPRC5B, GPX2, GRB10, GRPEL1, GRTP1, GSDMC, GSTM4, GSTZ1, GTPBP4, H3-3B, HAS3, HDAC1, HDGFL3, HELLS, HERC6, HES2, HEXB, HIF1A, HIGD2A, HINFP, HK2, HKDC1, HLF, HM13, HMG20A, HMGA2, HMGCR, HMGCS1, HNRNPF, HR, HRH1, HS3ST1, HS3ST6, HSD11B2, HSP90B1, HSPB1, HTR7, HYLS1, IARS1, ICAM4, ID1, IDH2, IDH3B, IER3, IER5L, IFFO2, IFI16, IFIT1, IFITM1, IFITM10, IFITM2, IFITM3, IFNGR1, IFRD2, IGFBP7, IL11RA, IL13RA1, IL1RAP, IL33, IL33R, IL4R, IL6R, IMPA2, INF2, ING4, ING5, INPP5K, INSC, INSR, INTS10, IP6K1, IQGAP2, IQGAP3, IRAG2, IRAK4, IRF6, IRS2, ISL1, ITGA2, ITGA3, ITGA4, ITGA5, ITGA6, ITGB1, ITGB4, ITGB6, IVD, IYD, JAG1, JOSD1, JUNB, KANK1, KANSL1, KANSL1L, KCNE3, KCNIP3, KCNJ5, KCNMA1, KCTD10, KCTD12, KCTD15, KDELR3, KDM8, KHK, KIAA0040, KIAA1549L, KIAA1671, KIF11, KIF18A, KIF20B, KIF21B, KIF2C, KIF5B, KIT, KLF6, KLF7, KREMEN1, KRT14, KRT15, KRT17, KRT18, KRT4, KRT6A, KRT6C, KRTCAP3, LAMA3, LAMC1, LAMC2, LARS1, LBR, LCMT2, LCN2, LDLR, LDLRAP1, LFNG, LGALS7B, LGALS8, LGI3, LHX6, LIG1, LIMA1, LIMK1, LIPG, LMO4, LOXL1, LOXL2, LOXL4, LPCAT2, LRATD2, LRG1, LRIG1, LRRC14, LRRC17, LRRC26, LRRC59, LRRC8C, LRRFIP1, LTB4R, LTBP1, LUZP1, LYNX1, LYPD6B, LYZ, LZTS1, LZTS3, MAFB, MAFF, MAGI3, MALL, MAN1C1, MAOB, MAP2K3, MAP3K20, MAP3K3, MAP3K5, MAP4, MAP4K2, MAP4K4, MAP7D1, MAP7D2, MAPK11, MBOAT1, MCCC1, MCM2, MCM3, MCM5, MCM8, MCTP1, MCUB, MDFI, MDK, MEIS1, MET, METTL17, MFAP3L, MFSD11, MFSD2A, MGAM, MICA, MICAL1, MICAL2, MICALL1, MID1IP1, MIDEAS, MIDN, MITF, MKI67, MKKS, MLLT3, MLYCD, MMD, MOGAT2, MPP2, MPP3, MPPE1, MPPED2, MPRIP, MPZL2, MRC2, MRPL35, MRPL48, MRPS15, MSMO1, MSN, MT1E, MT2A, MTFR1L, MTHFD1L, MTHFD2, MTMR10, MTSS1, MTURN, MUC15, MUC16, MXD4, MYADM, MYC, MYD88, MYLIP, MYO1B, MYO1E, MYOT, NAA40, NAAA, NAP1L4, NARS1, NASP, NCAPD2, NCAPG2, NDC80, NDRG2, NDUFA8, NDUFS6, NEDD4L, NEO1, NET1, NEURL3, NFE2, NFE2L1, NFKBIZ, NGFR, NIBAN1, NIPAL2, NIPAL3, NLN, NOLC1, NOMO1, NOMO2, NOP10, NOS2, NPNT, NPR3, NPTXR, NRARP, NRCAM, NRDC, NRG1, NRIP1, NRP2, NSMCE1, NT5E, NWD1, NXN, ODC1, OGFOD1, OGFOD2, OLFML2A, OPHN1, OSBPL3, OSMR, OSR2, P2RY11, P2RY2, P2RY6, PALMD, PAPPA, PARP9, PBX1, PCBP1, PCDH19, PCDH9, PCDHGA10, PCMTD2, PDCD4, PDE11A, PDE1A, PDE4DIP, PDE7B, PDIA4, PDIA5, PDK2, PDLIM7, PDP1, PDPR, PDZD2, PDZK1IP1, PEG10, PEX11A, PFDN2, PFKM, PFN1, PGAM1, PGAP3, PGM2, PHACTR2, PHLDA1, PHYHIP, PI4K2B, PIF1, PIGV, PIK3IP1, PIK3R1, PIK3R3, PIMREG, PITPNC1, PITPNM2, PITPNM3, PITRM1, PKMYT1, PLAT, PLCB4, PLCD1, PLCD4, PLCE1, PLEK2, PLEKHG2, PLEKHG3, PLEKHO1, PLIN3, PLIN5, PLLP, PLOD3, PLP2, PLPP1, PLSCR1, PLTP, PNCK, PNP, PNPLA7, PNPT1, POLB, POLE, POLR3D, POU2AF1, PPARGC1B, PPIB, PPIP5K1, PPM1G, PPM1H, PPM1L, PPP1R12B, PPP1R16B, PPP1R3B, PPP1R3E, PPP2R2C, PPP4R1, PRADC1, PRELID1, PRICKLE4, PRKCD, PRNP, PROS1, PROSER2, PRR15, PRR5L, PRSS12, PRSS3, PRTFDC1, PRXL2A, PSAPL1, PSAT1, PTAFR, PTGER2, PTGFR, PTGFRN, PTGR1, PTGR3, PTGS2, PTHLH, PTP4A1, PTPN12, PTPRH, PTPRZ1, PTTG1, PUM3, PVR, PXMP4, PXN, PYCR1, PYCR2, PYGL, QTRT2, R3HDM4, RAB10, RAB15, RAB17, RAB22A, RAB26, RAB31, RAB37, RAB40C, RAB7A, RABGAP1, RAC1, RAD51AP1, RAI14, RALGPS1, RAP2B, RAPGEFL1, RAPH1, RARB, RASGRP1, RBM12, RBM23, RBM47, RC3H1, RCN1, RDH11, RELA, RELT, REPS2, RERG, RETREG2, RFC5, RGS17, RGS3, RHEBL1, RHOBTB1, RHOC, RIMS3, RIN2, RMDN2, RNASE1, RNASEL, RNF128, RNF149, RNF152, RNF41, RPF2, RPL18A, RPL19, RPL32, RPL35, RPS19, RPS6KA5, RPS7, RPS8, RPTN, RRAS, RRBP1, RRP12, RYR1, S100A10, S100A11, S100A16, S100A6, S100A8, S100A9, S100P, SACK1A, SACK1D, SALL2, SAP30L, SAPCD2, SARM1, SASH1, SBNO2, SCARA3, SCARB1, SCD, SCD5, SCEL, SCNN1B, SCNN1G, SDK1, SEC14L1, SEC14L2, SEC14L5, SELENBP1, SEMA3C, SEMA4B, SEMA5A, SENP1, SERPINA1, SERPINA3, SERPINB1, SERPINB10, SERPINB4, SERPINB6, SERPINE2, SERPING1, SERPINH1, SERTAD2, SESN2, SFN, SH2B1, SH2B2, SH2D4A, SH2D5, SH3BGRL2, SH3BGRL3, SH3BP2, SH3TC1, SHB, SHC1, SHISA2, SHISA5, SHMT1, SHMT2, SIK2, SIPA1, SLAMF7, SLC13A2, SLC15A2, SLC16A1, SLC16A2, SLC16A3, SLC1A3, SLC25A12, SLC25A38, SLC2A9, SLC35F2, SLC35F6, SLC3A2, SLC40A1, SLC43A3, SLC4A11, SLC4A7, SLC50A1, SLC52A3, SLC60A1, SLC6A6, SLC7A11, SLC7A2, SLC7A5, SLC9A2, SLC9A4, SLC9A6, SLFN5, SMAD3, SMAGP, SMARCA2, SMARCD2, SMC2, SMIM1, SMO, SMPD1, SMPDL3A, SNRNP200, SNX9, SOBP, SOCS2, SOCS3, SORD, SORL1, SOWAHC, SOX15, SOX4, SOX6, SP3, SPAG5, SPATA13, SPHK1, SPOCK3, SPON2, SPOP, SPP1, SPRED1, SPRED2, SPRED3, SPSB1, SPTBN1, SPTLC3, SPTSSB, SQLE, SQOR, SRA1, SRD5A1, SRPX, SRPX2, SRSF7, SSH1, ST3GAL1, ST3GAL5, ST6GAL1, ST6GALNAC2, ST6GALNAC6, STAT3, STC1, STC2, STEAP3, STING1, STK17A, STK38, STK40, STMN1, STMN3, STOM, STRAP, STRIP2, STX11, SULT1A2, SULT1E1, SUPT20H, SURF4, SUSD4, SVIL, SVOPL, SYBU, SYNGR1, SYNJ2, SYNPO2, SYTL2, TAGLN2, TARBP2, TARS1, TBC1D2, TBC1D2B, TCF19, TCIM, TENT5B, TENT5C, TFCP2, TFCP2L1, TFE3, TFG, TFPI2, TG, TGFA, TGFB1, TGFBR2, TGFBR3, TGM1, TGM2, THBD, THNSL1, THSD1, THUMPD1, TIAM1, TIMELESS, TIMP1, TIMP3, TINAGL1, TINCR, TLL1, TLL2, TLR1, TM4SF1, TMC6, TMCC2, TMEM116, TMEM127, TMEM14A, TMEM253, TMEM37, TMEM38A, TMEM40, TMEM63C, TMEM71, TMEM80, TMEM86A, TMPRSS11D, TMPRSS13, TMPRSS4, TMSB10, TMSB4X, TMT1A, TNC, TNFAIP1, TNFAIP2, TNFRSF10A, TNFRSF10B, TNFRSF10C, TNFRSF12A, TNFRSF1A, TNNC1, TNRC6B, TNS1, TNS3, TOP1, TP53AIP1, TP53I3, TP63, TPD52L2, TPM3, TPM4, TPRG1L, TPST2, TRAF3IP2, TRAK1, TRAK2, TRANK1, TREM1, TREM2, TRIB3, TRIM17, TRIM52, TRIM66, TRIM68, TRMT2B, TRNP1, TROAP, TRPV6, TSC22D1, TSC22D2, TSPAN3, TSPAN7, TSPOAP1, TUBA1B, TUBA1C, TUBB, TUBB2A, TUBB6, TUBE1, TXNDC16, TYMP, TYMS, UBA6, UBAP1, UBR7, UCK2, UGDH, ULBP1, ULBP2, UNC93B1, UNG, UPP1, USP46, UST, UTP11, UTP14C, VANGL2, VASP, VCL, VGLL1, VGLL4, VIPR1, VLDLR, VPS13B, VSIG10, VSIG10L, VSIR, VSTM2L, VTCN1, VWA8, VWF, WARS1, WASHC2C, WDR6, WDR72, WFDC3, WNT10A, WNT3A, WNT4, WSB2, WWOX, XPOT, XPR1, YARS1, YBX3, YWHAG, YWHAH, ZBED3, ZC2HC1C, ZCCHC14, ZDHHC23, ZDHHC9, ZKSCAN4, ZNF132, ZNF160, ZNF185, ZNF2, ZNF287, ZNF302, ZNF318, ZNF354C, ZNF552, ZNF562, ZNF589, ZNF598, ZNF75D, ZNF76, ZNF780B, ZNF862, ZNRF3, ZPR1, ZSWIM5, ZWINT, ZYX
